Paper: PMC10807565
Gene lists read by software from the paper's tables and supplementary files (Rummagene). Names were converted to human gene symbols, whatever the organism studied; row order is not kept.

Column: CAM4-13-e6809.nxml-TABLE_2-Genes
Genes (5): STK11, CDKN2A, TP53, KRAS, NF1

Column: CAM4-13-e6809-s001.xlsx-Supplementary_Table_3-Antibody
Genes (9): SMARCB1, CD34, VIM, SMARCA4, SALL4, NUTM1, KRT7, SYP, NCAM1
